Paper: PMC8690928 (part 1 of 7)
Source: Rummagene, which extracts columns of genes from supplementary tables. Genes are given as human symbols even where the study used another organism, and not in the table's order.

Column: thnov12p0459s4.xlsx-Sheet1-Unnamed_5
Caption: Supplementary dataset 2  Click here for additional data file
Genes (81): PDGFRA, NLGN1, LILRA4, SLITRK3, CNKSR1, ENGASE, CEP170, QTGAL, POTEH, USP30, KIF1A, ATAD3B, AGRN, ACSM4, TRIOBP, PLEKHG4B, HSF2, DNAI7, TMEM151A, ANAPC1, PLD4, CLEC1B, PTEN, TRIM24, NUP58, COL6A2, ZNF98, COL6A3, KLHL2, MUCL3, LDHC, DNAH3, TECR, ZNF513, MAP2, LHX3, FZD9, ZNF419, NID2, GABRA6, FAM135A, TTLL12, ZNF804B, KIR2DL1, KRT36, EGFR, TLL1, DNAI3, AOC2, CCAR2, IPO8, ACACB, ABCA2, DEMA1, NIBAN3, TRPM2, TKTL2, CYP2W1, TLR2, BIRC6, TP53, PCDHA10, CNTN4, RIMS1, SPAG17, SLC4A10, PRPS1L1, TG, KMT2C, POM121, HYAL3, ADCK1, OR2T33, WDR87, MAP1A, DKK2, SPEG, ITGB2, MMRN1, FAM81B, NBPF10

Column: thnov12p0459s4.xlsx-Sheet1-Unnamed_16
Caption: Supplementary dataset 2  Click here for additional data file
Genes (1919): PKD2, TRPC7, UTP15, ARHGAP18, ANKS1B, USP32, TACR1, TMEM132D, GABRG3, NUP58, LRBA, TMCC3, ADAMTS2, LCK, TYR, MACF1, IMMT, UNC13C, CLTC, CBFA2T3, ALPL, FBN3, KIAA0513, AGBL1, ANKRD62, TLE1, CYP2S1, SYNE1, EFCAB13, TARM1, GTF2F2, GUCY1A2, ALS2CL, SCN5A, CCDC7, GCC2, HCLS1, MAGEB2, ADARB2, GNAI1, RSL24D1, GPD2, SEMA6D, CAPN8, ENPP2, ERBB4, ELAPOR2, ADGRG7, SH3GL3, CIT, HGSNAT, HS3ST5, THSD4, GGCT, GDA, PLEKHG1, TMEM191C, SMIM45, RAD51B, CDC42BPB, ANO3, MRAP, PLXDC2, NCALD, JADE3, ERCC8, SPRYD7, MCF2L, PPFIA3, SNX30, MAPKAPK3, GRHL3, PCLO, ZNF98, POPDC1, NALF1, PTEN, NTRK2, SLC15A1, COL23A1, PRKCH, MGAT4C, GAREM1, JAK1, SGMS2, DYRK1A, MED13L, SRD5A2, GRIK2, ATP9A, MIER3, SWI5, PCID2, ATRX, CACNA1D, NECTIN3, UNC5C, SLC25A21, MAGI2, SYT1, NPHP4, GLI2, SH3TC2, SESN1, SLC35F1, CDH10, CNTNAP5, CENPP, TEX101, PIP4K2B, CSPG4, TENM3, CPEB3, CC2D2A, MAPK8IP3, CNTN4, PHACTR2, BCL11A, CDCP1, TRDN, ATP11C, ZDHHC3, NELL2, CDK14, DACH2, RAB3IP, COMMD10, A1CF, SIPA1L1, INPP4B, PARP2, NTM, FRAS1, ATP8A2, GABRB2, ZBTB11, KRT32, TENT5D, MALT1, PKD1L3, ME3, PACSIN1, KCNH8, FBL, CARD14, PEPD, IPCEF1, CLCN7, PDZRN4, ASMT, CAPN5, ERI1, NSD3, KHDC4, LCOR, PPP2R3A, PDE6D, GABRG1, ARPP21, RTTN, SORCS2, GPC3, CLEC1B, DOCK11, ZNF516, POF1B, LIPA, ATXN1, JPH2, TMEFF2, SV2C, ABI3BP, VARS1, POTEE, SHTN1, ADCY2, CELF5, ACSS1, EPB41L4B, SLCO2A1, MSR1, PAPSS2, PLPPR1, TMEM178B, RRAS2, IL1RAPL1, CDH23, SLC10A7, VWA8, ZDHHC14, ARHGAP40, DYNC1I1, ACTA2, SLC6A4, NLRP7, CLEC4F, OLA1, LSP1, MAST1, ABCA4, SCHIP1, LIN52, EMCN, MAP7, TMEM45B, HECW1, MYOM1, PCCA, LARGE1, OSBPL10, VNN1, VAPB, LILRA4, PLA2G3, RBMS3, CDH7, FUT8, F8, FSD1L, ECE1, SLC49A4, ACOXL, ARHGAP6, PDE3B, NID2, PRLR, SLC25A45, SRPK2, RNF220, PHLDB2, FARP2, CCBE1, PGA5, CACNG3, PAM, ZNF329, ZPBP, ZNF827, DEMA1, NCEH1, PSMD9, MIER2, GALNT9, TAFA1, DMD, TMTC1, TBL1X, GREB1L, BTN3A3, CCDC148, TANGO6, IRAG2, MINDY2, CABLES1, FGF10, KCNQ2, SCN11A, SESTD1, GTF2H2, BRD4, FBXL13, WWP2, TTC23L, APBA2, CSNK1E, TFDP2, ZMYND8, RNF169, MAP3K1, ZDHHC11, PRKCZ, CORO1C, LYPD6B, SLC24A2, PDE7B, RGS6, DNAH7, EGFLAM, DCAF6, FARP1, CSMD3, PRKG1, RNF150, SAXO1, PLSCR2, GNG7, KANK4, SH3BGRL2, GNB1, SRRM3, ATRNL1, KIF26B, NLGN4X, SORCS3, SFI1, FBXW10B, FSTL4, GSDMB, MEOX2, HTR3B, PNPLA7, EHBP1L1, EXT1, OSER1, AKIRIN1, ARPC5L, PRR16, GRIA2, NRXN3, ZNF232, MTTP, RERG, CLCN3, OR10A7, CHRDL1, FBXO11, RBM4B, MAN2A1, GRK3, CCDC33, ADAM2, NR1H4, RUNDC3B, SLIT2, SIPA1L3, ENOPH1, GSTCD, KLHL13, RHPN2, FAM20C, CCDC60, NKAIN2, TFPT, UNC5D, METTL23, DSCAM, DLAT, CALCRL, FAM241A, SACK1B, PDE1A, CORO2A, PRSS57, PRKAG2, ZC3H12B, PPM1G, TSBP1, CHSY3, PDE4D, HIP1, SHISAL1, TERT, ITPR2, QTGAL, DEPTOR, USP44, GPHN, OR51B5, ALDH1A2, CHM, ARCN1, CHST8, OTP, NLGN1, CNBD1, ARSG, CLTCL1, RBM39, FHOD3, ULK2, MRPL33, ATP10D, NCLN, RCBTB2, LMAN2, RANBP17, TRPM3, STYXL1, TMEM184A, SPACA1, CCDC149, NOMO2, HTR4, ZNF735, NAALAD2, COP1, NCOA5, ANGEL1, LRP1, CLMP, TIGD4, ABCA13, KLHL29, PRSS12, NFX1, PPARGC1A, GTF2I, MAML3, TUBA3C, ESR1, FMN2, CELA3A, FSIP1, OR2T33, GGA2, PLD4, VSTM4, KLF11, LPAR1, ACSM1, NELL1, RGN, CNDP1, DTX2, CREB5, TLL1, UBE2O, AP1S3, CNTN1, FRMD5, DIPK1A, ICOSLG, CNTNAP3B, PTAR1, FOXP2, TTC23, CAPS2, TECPR1, EDIL3, FAM9A, KIAA1217, KIF25, GAB2, MEF2C, EEF2K, RADX, VAT1L, TVP23B, EPHA10, PDXDC1, SHANK2, SCNN1B, NEDD4, MEGF8, IDO1, EPHB1, SLC22A25, PRR14L, NRG2, ITIH6, PGM5, PALM2AKAP2, TENM4, PIK3C2G, BRINP1, CTNNA2, SLC7A1, SHC2, CSMD1, CELSR1, TOP2B, HIPK2, CYP2B6, DGKZ, HAVCR1, RASAL2, CAV2, FAAP20, DLG2, SLC34A2, C8orf34, PAPPA2, BCAT1, CCR3, SLCO3A1, FBXO10, SH3D19, GTF2IRD1, ZNF75D, CACNA1E, MIA2, ADCK1, DDI2, VPS26C, UNC93B1, SLC9A3, SH3RF3, CCDC170, PRKCQ, RASA3, EYS, ENO4, CYSTM1, CADM1, SS18L1, SVEP1, SMC5, COA1, RHCE, CFHR2, NMU, COL5A1, ATXN7L1, SLBP, KDM4C, STRA6, TCF4, ERG, KIF18A, GRIA4, XAGE5, ESYT2, STX1A, LRRC1, COBL, AKAP13, RIN3, GFPT2, CAND1, TMEM62, NEK2, PIGP, MYRIP, UACA, PRUNE2, MMRN1, MAN2C1, GABRB1, GALNTL6, TRAF3, CABIN1, WWOX, NDUFAF5, SCN1A, TCTN1, CPNE5, TRIM38, TTLL11, CYB5D2, PHLDB1, IGSF11, LPL, ASCC1, PRDM6, TSGA10IP, ROBO1, DTNA, ALPK1, RIPK4, LIMCH1, SNAP91, RRP1B, GPLD1, CEP128, CSRNP3, DNAH8, HRH1, SYN2, CEP85L, ING2, SLC36A4, ADGRD1, STK32B, TTLL5, DGKH, FILIP1, TOP3A, UBL3, VAV1, ERC1, SLC25A13, EXD1, CRK, SLAMF6, PRKG2, NLRP12, RTF2, AXDND1, PRPS1L1, LYPLAL1, BMPER, RSPO3, KCTD20, ADGRL3, INPP5D, C12orf56, GRIK4, HIBADH, CAGE1, DLGAP2, CCSER2, FCER2, TRPC5, SLC9A4, RBM20, IL34, CEP170, ANKS1A, ZNF559-ZNF177, RPS6KA5, RFTN2, MVP, BMPR1B, PLA2G4C, TSKS, GABRA1, OPHN1, PPP3CA, ARHGAP26, TMC2, SLC16A10, PKHD1L1, SMC1B, PLPPR5, PRKN, SPP2, ALPG, PLCG2, ATF6, PHACTR3, EPG5, SLC36A2, SCFD2, KLHL2, JAZF1, MARK3, CYP39A1, ZNF557, TMEM232, GRIN3A, GALNT17, ASAP2, PCDH7, NFIB, SPEG, ANTXR2, TEX2, DLX4, NFATC1, APBB2, PPM1K, MCF2, KLHL28, FKBP10, FGFR2, IGF2R, EPHA3, SEZ6L, NAV3, CNPPD1, TEX14, CFAP47, TSPAN18, EPS15L1, LHX3, VIPR2, DPP4, ZNF492, GRM1, RGPD4, RNF128, SENP6, LRRC72, CFI, RPTOR, GLP2R, LRMDA, RTN1, NKAIN3, BABAM1, DNAH3, PGC, CTIF, CDK15, IGF2, CACNA1B, TBX20, POTEG, TPTE, SUPT3H, ECT2, KLHL42, KLHDC4, RAD21L1, POLR3F, VSIG10L, PIBF1, TBC1D12, TMEM217, ABCA2, FHDC1, CYP7B1, PI4KA, DNAH14, LRFN5, FER, PCDH9, MON1A, PLCZ1, CNTNAP4, DYNC1H1, CARNMT1, PGPEP1L, GPR158, GALNT18, SHROOM2, FBXO25, PRMT9, SLC24A4, BNIP3L, DLX1, SGCZ, TCAF2, SSC5D, ANAPC1, USP24, TTC28, POLN, GTF2F1, CUX2, IFTAP, IL15, DNMT3A, PLEC, SUPT6H, C2CD5, ATL3, GAB1, SP4, EML1, GPC5, KRT36, KIR2DL1, CCDC9, SCIN, SLC16A14, RBBP8NL, PRDM16, RNF135, RNLS, IMMP2L, CNBD2, RBM19, PRKCB, PLA2R1, ROBO2, PDLIM5, ADAM7, CLEC9A, PLAGL1, HYCC1, FER1L6, CLASP1, PRKCE, RSRC1, UHRF2, TSPY4, COL1A2, RUNX2, PAAF1, IQANK1, PBX1, ACSBG2, GNAO1, NRG3, DAB1, PPP2R5C, OSBPL1A, KIRREL1, CEP72, PRELID2, CNMD, BABAM2, UNC79, ENTREP1, FGGY, DIAPH2, GALNT13, MS4A14, CA10, NUCB1, CPAMD8, SMR3B, LTBP1, CCDC171, ABCC11, ASPH, SLC6A15, WDR20, UBE2J1, KIF1B, HYDIN, PNPLA6, SEC24A, KMT2C, DNAJC7, IL16, MOB2, VIRMA, PPIP5K2, PIWIL3, COG5, PRDM9, C6, XRRA1, FGF14, DDRGK1, TECR, SVIL, ITGB6, FBXO28, NAA11, SPNS2, SVOPL, ATP11A, ZNF425, ANKRD36, HHAT, SWT1, FLI1, MAPK10, DENND1A, SPATA6, TRHDE, OR2L13, ASIC5, NAALADL2, RGS3, FOXP1, SLC20A2, MYO3A, RIT2, ALX1, RLN3, PCDH15, SLC2A5, MKRN3, ZMYND12, NOA1, RASGRF2, RAPGEF2, XYLT1, AUTS2, TRIM44, FAM135B, EFCAB5, KATNIP, ZNF792, RPS6KA2, ATP9B, GARRE1, PUDP, BAZ1A, TBXAS1, BORCS5, HADHB, GADL1, ENPEP, FGD5, KLHL6, GRK4, PRKDC, FNDC1, CYP19A1, SLC3A2, RALGAPA2, PPHLN1, GRIK1, NOX1, PAX4, SPATA13, SKI, DNAI3, ABCB5, ANO9, ZNF765, BPIFA3, ALPK2, ANO6, MYO16, BAZ2B, DNAH11, PAX3, ABTB2, URB1, ROCK1, ZNF383, SPTA1, NBPF8, DDX47, ZNF804A, DTD1, DKK2, C11orf65, COG7, SEMA3E, SGPP2, SMC1A, TSPAN5, ENPP1, TSHR, EXOC4, MAP2K5, CUX1, DEPDC5, IQCB1, HS6ST3, ALOX5, FOLH1, IPO11, VPS53, BTG2, DOCK5, PCNX1, ZBTB38, GRAMD1C, ITPKC, DCTN2, SLMAP, VTI1A, ZFHX3, MET, GCNT1, PHAF1, XKR9, MAG, TRIM54, RCL1, ZCCHC4, SEPSECS, DNM3, SLC14A2, NCMAP, DDX60L, DRC2, DENND5A, CCSER1, ENTPD4, EPB41L2, BAZ1B, MYCBP2, MAGI3, GOLIM4, MYLK, SNX1, PCSK5, FCGRT, ZBP1, ATP8A1, LPIN1, H2BC18, ATAD3B, CACNA2D3, RALGPS2, GABRA5, WWTR1, SLC38A8, FREM3, UBE2G1, RBFOX1, PLCL1, VSX2, C1orf87, ZNF43, AKAP1, TBC1D16, PRL, TNNI1, KLHL1, MRPL58, CAPN13, EVC, KBTBD2, MYO6, CHST13, CDC14B, TGFBR2, THBS2, PARD3B, TEAD1, MGA, KIAA1328, ADGRB3, TEX9, SH3PXD2B, C1QL1, FAM13A, ADGRV1, TTPAL, EVI5, PTCHD4, PEAR1, KCNIP1, PTGER3, SIAE, RCAN2, TNFRSF8, ZBTB43, COLEC12, ACTR3B, DDX4, SDK1, CXCL13, PLD1, SEL1L2, BTRC, NFAM1, VWF, TOX2, EGFL6, MTUS2, IL33R, NBEA, KRT7, IL7R, NCAPG2, SKAP2, MNAT1, L3MBTL4, GALNT15, AFG1L, CDK19, ELF1, OTOP1, CHCHD3, DCC, FLT1, DRC1, ARL15, DNMBP, TENM2, RIMS2, IPO8, MYO1B, KCNQ5, FAM227B, CDH18, PLCB1, HTR1F, PDCD10, GOLGA8T, TNN, PIWIL2, COL6A2, CCDC178, ZNF782, TLR2, MAOB, SLC39A12, RYR3, RNF180, NUP107, DPP6, LGSN, SLC44A5, ASIC2, CPEB1, TASOR2, MAP2K2, PARP15, TBCE, PHACTR1, RGS18, KCNMA1, TMEM132C, GIP, RXRG, KATNA1, CNTNAP3, MTUS1, CNKSR3, ENTREP2, DPP10, NUP155, KIF7, CYTIP, CDH13, COL4A4, SOX6, ASTN1, ANK3, ABCG1, EFCAB6, TESPA1, COMMD1, MYH7, ABTB3, PRKAR1B, FOCAD, PDE10A, RETREG1, PCDH11X, ACAD8, PPARG, MTHFD1L, TBC1D5, ZNF385D, GRM7, CASP5, CIRSR, LMO3, RFX8, ADGRB1, DLGAP1, FYB1, TRPC4, RFK, PIK3CG, PPP4R1, MYH7B, SPHKAP, MAN1A2, RORA, FDFT1, ABCC4, MX2, OR9Q1, FBP1, ADAMTS12, CCNY, AP3B1, CDKAL1, S100Z, SUPT5H, PTPRR, TDRP, ACSS3, PCSK6, LRRC9, SALL1, ATP6V1E1, TBCD, PBX4, PAPSS1, GBF1, ACSM4, FAM186A, ZNF799, RFC2, TNFRSF21, VPS8, CTNND2, KSR2, ZNF438, HSF2, MBP, POTEH, CNTNAP2, HUNK, VAV2, TNFAIP8, LRRTM4, EHBP1, ANKIB1, OTUD7A, DNAH12, FAR2, RFX3, ZNF518A, TPTE2, ZNF277, NTRK1, FGF13, SYN3, MUC12, EFCAB3, DOCK10, TMEM156, SNTG2, STX8, KCNK13, MBD5, MAMLD1, GTF3C5, BIRC6, USP30, AGBL4, VPS41, ADAMTS15, GAS2L3, SLC28A3, UBR1, PPP1R12A, CCDC62, CHCHD2, ME1, ERBB2, FAM167A, TRIM77, PAQR3, TRABD2B, CACNA2D1, NME9, XKR4, ACOT2, FAM234A, GPC6, ATP6V1G3, CDC42BPA, SPEF2, ATP6V0D2, ZNF483, RASSF4, TAF1D, KHDRBS2, SAMD8, PPM1H, MECOM, IDO2, LINGO2, ATP8B4, TTLL6, CCDC15, TIAM1, CFAP251, TATDN3, WDR7, HERC2, TMCC1, RXFP1, DDHD1, PCDHA5, SLC5A12, GLI3, THADA, EIF3C, MAP7D1, MAST2, OCA2, TG, KHDRBS3, NPSR1, FZD9, PKNOX2, TMEM163, CPT1A, PANK3, PRKACA, SNAI1, EPHA6, ATM, FAAH2, PTPRN2, BANK1, ALOX5AP, ZC2HC1A, EPB41L3, FHIT, GNAL, LRRC4C, AJAP1, CACNA1A, UBR3, DIS3L2, SPEN, ASCC3, PHLPP2, MCTP1, AFG2A, IL1RAPL2, GRID2, FRMD1, PTPRD, WDFY4, GYPE, LIMS1, DGKI, LSAMP, GABRR1, NCAN, LRP1B, OTOF, ZNF713, JMJD1C, KCNK10, GAS2, CHN2, CATSPERB, POLA1, DLG5, CYP4F11, SLC15A5, FMO4, MAD1L1, SND1, TBL1Y, TCF24, BMP2K, NEK1, CNGB1, ITGA1, PRPSAP2, PPFIBP2, THUMPD3, PARN, CPNE4, PARVB, PPEF1, PSEN1, MEGF9, PRIM2, DMRT1, TPO, ZNF486, ULK4, KAZN, MDGA2, CFAP299, CADM3, KCNH7, ATCAY, TRERF1, TFAP2D, UBE2W, TIMP2, TSPO, HIVEP2, FGF5, POPDC3, PCGF3, NR2C2, KYNU, OBSCN, ZBBX, APBA1, TMEM71, PPP4R2, TRPV4, PARG, PLGRKT, DLC1, MSRA, GRM8, AGBL2, B4GALNT3, ATP6V0A2, SLC13A3, GGT1, VWDE, LRRIQ1, LCP1, AGRN, TBC1D1, CELF4, FAM171A1, SLC38A9, CERS3, POM121, PODN, TMPRSS15, GLIS1, USH2A, KDM6A, GHR, TBC1D9, LMLN, VLDLR, SPOCK3, MEIS1, LRRC20, MICAL3, CLIP4, MPDZ, HDAC9, AGXT2, GOLM2, MYO1E, KCNB2, KCNJ6, SPMIP2, PLEKHM3, MAP2K3, ARHGAP15, PTPRZ1, ABCA10, PCDHA10, PDE11A, KCNIP4, ARHGEF4, NPAS3, SLIT3, ZNF536, C1orf159, VTCN1, TCERG1L, ACVR2A, PREX2, MCUB, MAST4, MCTP2, TP53, USP22, ILRUN, ZMAT4, POM121C, CCDC91, MYBL2, PKIB, TSHZ2, SOX5, CTCF, KLHL26, ARMC10, TGFBR3, ST6GALNAC3, NLK, SORD, RBM6, PCNT, TMEM52B, ARMCX1, PXDN, RELN, ANO4, FBXL7, IQGAP2, CLEC16A, ADCY1, TNS3, TMEM255B, MRTFA, SLC6A3, RIMS1, PLEKHB2, TPD52L2, NCAPD2, GLRA3, GRM3, LEMD1, NFU1, SYT14, PSPC1, REV3L, OTULIN, ABCC9, MACROD2, CRNN, HNRNPR, CRTAC1, GATB, SLC41A2, NMS, ANKRD50, AIG1, TMEM151A, SPAG17, TMCO4, ANO2, NALCN, CDH9, COL11A1, NCOA7, AARS1, NOL4, RGS20, PPP2R3B, DOCK4, OTOGL, THSD7A, ACOX3, CRIM1, FHIP1A, CPEB4, DOCK2, NOL4L, TMTC2, LYPLA1, GNE, CHSY1, PPP2CA, ADCY10, DTL, CDON, ANKRD30BL, SIL1, IYD, PIEZO2, TSHZ1, PTPRG, KIAA1549, SCN4A, COL22A1, DOK6, PKD2L2, TAFA4, IL12RB2, SP3, ADAMTS16, ANGPTL5, BRD1, CHCHD6, CDH8, PLCH2, PEX5L, FANK1, FOXM1, NPIPA1, IL3RA, FRMD3, PTPRT, SAMD12, FIGLA, U2AF2, INTS4, LAMA1, UGT2A3, PALLD, EML4, PRPF38A, SHISAL2B, ADGRE3, MGRN1, NTN4, MYO3B, ITGBL1, LRRC69, DDAH1, VPS13C, KCNE1, PLG, SLC9A9, ZZEF1, KICS2, GAD2, PLOD1, HDAC4, MYH13, SACS, RYR2, FGF12, CALN1, FAM184A, GRID1, PDE1C, THSD7B, FBXL20, ADD2, TAFA5, SNRNP35, CREB3L3, KIAA1958, KCNA6, CFAP20DC, HS2ST1, GOLGA6B, RNH1, WRAP53, PTGIS, TRAPPC9, ASMTL, LDLRAD4, HLCS, ATP10B, AFF3, TACC2, EBF1, B4GALNT2, HS3ST4, CNTN5, C12orf42, FSTL5, ADAM18, RANBP2, PDGFC, HCK, MICU3, ARHGAP24, CLNK, RUFY1, ESRRG, PPP1R3A, B3GNT3, TECRL, SMIM17, XRCC6, TBC1D32, MYO10, WIF1, ERC2, FCGBP, MSRB3, NEK10, KCNH1, DSCAML1, NCK2, SDC1, NF1, ZNF385B, NIBAN1, STK4, KIF14, CSMD2, SCAPER, EIF4G3, DAAM1, ANKRD31, LALBA, GABBR2, PPP2R2B, STXBP5L, ZNF365, RIC3, PPP3R2, BBS9, MDH1B, DIP2A, UMOD, UGGT2, TEX10, TAFA2, CHRNA4, NYAP2, KRTAP10-7, FBLN1, ACACA, GABRA3, YWHAH, THRB, TUSC3, KLF12, TMC1, RAB3C, HDAC1, CAMKMT, PCDH11Y, ZRANB3, TRIM24, WNT3A, ARHGAP42, RGS22, OPCML, SP100, RRP15, ANKRD33B, UTY, PHEX, BNC2, ZNF560, RS1, NLRP5, EVA1A, PEBP4, EXOC6B, SRRM4, MS4A4A, CGNL1, DRD2, THEMIS, METAP1, VPS13B, CPA6, TRPM6, MYO5A, HOOK3, SYT6, NACC2, ZC2HC1B, HECTD1, FSHR, CDC20B, LRRC49, LEPR, LDHC, ASB5, MKLN1, CEP135, ELMO1, AMPH, MTM1, MUC19, SEMA3A, WDR49, KIF16B, URI1, C10orf67, ENG, C6orf89, SMOC2, MROH9, DNAJC17, WSCD2, RBFOX3, VSTM2A, KCTD8, KCNC2, ASXL2, MAP2K4, MYO5B, RGPD1, LSG1, CD36, SPATA6L, SERAC1, ZNF665, NOX4, VPS35L, ADAP1, SERPINB7, ARK2N, EGF, RABGAP1L, BBOF1, SYT13, SLC4A10, NXN, EGFR, TTC34, CRACD, SYVN1, SGCG, MITF, PBRM1, HGF, ANK1, CCDC85A, ENOX2, ARHGEF10, CPQ, KALRN, CCDC186, IGF2BP3, AOC1, ARHGEF15, RAPGEF5, PATJ, IGF1R, FKTN, SLC35F3, CDH12, ARID2, SPAG16, FAT1, HTR2C, PDCD6, SMURF1, CD38, NBPF20, ARHGAP10, POFUT3, RXRA, MYOM3, SLC30A7, TERF1, LUZP2, ANKRD13B, ATAD2, GABRA6, ZNF585B, PRR5, COBLL1, BCAS3, AK5, DAPK1, TMEM131L, PLD5, NAV2, RALYL, MEIS2, SGSM1, ACOX1, WDR37, DYM, ARHGAP30, CHODL, FAM153A, KCNQ1, CLYBL, PLXDC1, CYP4Z1, ADGRL2, ZSCAN25, APOA5, C1QL2, MYO1H, CLIC5, GRIN2A, IMPG1, AIMP2, GTF2E2, CIB4, RGPD3, DCAF10, RASSF9, SP140L, NECAB1, TRANK1, SUGCT, MCCC1, CADM2, ARHGEF38, STXBP4, FBN1, CNGA3, DEPDC1B, CD3G, RIC1, BNIP1, PJA2, RXRB, GMDS, NOS1, TIMD4, RUNX1, ZNF804B, F13A1, NEK7, CTTNBP2, CDH19, TNIK, LDLR, PICALM, WDR70, ADGRF4, CHAF1A, ADAMTS20, CARD11, TTBK2, IL20RB, PLEKHM1, FKBP5, COL26A1, TKTL2, IGBP1, MALRD1, DNAH17, RGS13, SHISA9, TNKS2, SLC30A9, MGARP, CTNNA3, DNAH5, MDH2, ETV6, WWC2, SPA17, CACNB2, NOL3, ZNF513, BDP1, GAS7, ENPP3, ADAM22, ERICH1, DIP2C, CACNA1C, SMYD3, NREP, ABCB1, KIF5C, SYAP1, SLITRK3, RBL1, CCNB1, CDK6, PCNX2, HCN1, PKHD1, HPSE2, COL25A1, ST8SIA1, SEMA3C, REPS2, PSD3, UBXN6, TNFRSF11A, MGLL, ANKFN1, CNTN6, ELFN1, ASTN2, RASA1, SORCS1, PLCB4, LRRC7, APOD, GRIP2, UBN2, PI4K2B, INTS8, CAMTA1, INVS, HDAC2, ST6GALNAC5, KIF6, CCDC146, SGO1, TMEM202, AP1B1, ATG7, KCNH5, TOM1L2, ARPC1A, AOAH, SV2B, PPP1CB, DGUOK, AGPAT4, XYLB, HMCN1, CNGB3, IARS1, ZFYVE28, PDE2A, VPS13D, PPP1R13B, PHKA1, CDK5RAP2, KLHL3, CEP89, OSBPL3, GLRA1, SLC37A3, RRP1, SLC16A9, RNF8, PDS5A, NRG1, SPOCK1
